Source: Rummagene, which extracts columns of genes from supplementary tables. Genes are given as human symbols even where the study used another organism, and not in the table's order.

Genes (21): THRA, IL20RB, KL, HMOX1, TNFRSF17, CR2, OAS1, CD81, TUBB3, CD1B, ADIPOR1, PTGER2, VIPR1, S100A12, S100A2, SPP1, VEGFA, ARRB1, IKBKB, HAMP, S100A7
Column: fgene-12-619821.nxml--Gene_symbol; fgene-12-619821.nxml--Ensemble_ID
Caption: that appeared > 900 times out of 1,000 repetitions were selected to be analyzed (**Table 1**)  mRNAs involved in the prognosis prediction model of LUADENSG00000159346ENSG00000137486ENSG00000158485ENSG00000110651ENSG00000117322ENSG00000105697ENSG00000100292ENSG00000104365ENSG00000174564ENSG00000133116ENSG00000089127ENSG00000125384ENSG00000163221ENSG00000196754ENSG00000143556ENSG00000118785ENSG00000126351ENSG00000048462ENSG00000258947ENSG00000112715ENSG00000114812

Paper: PMC8193848
